Gene lists read by software from the paper's tables and supplementary files (Rummagene). Names were converted to human gene symbols, whatever the organism studied; row order is not kept.

Genes (9): DPP4, GPI, HAVCR1, INSR, KRT1, POU4F1, PRX, PTK6, SPTAN1
Column: fimmu-15-1401156.nxml-Table_1-Gene_symbol

Paper: PMC11634884
